Source: Rummagene, which extracts columns of genes from supplementary tables. Genes are given as human symbols even where the study used another organism, and not in the table's order.

Genes (9): MBP PSMF1 FABP5 EIF3B SPSB3 SLC39A8 SMPDL3A SHARPIN SAMSN1
Column: IID3-9-819.nxml--Gene_symbol
Caption: Nine common genes were found shared between WGCNA and Limma (Figure 3C and Table **1**)  Nine key DEGs highly correlated with CM pathologyGSSAMSN1SLC39A8SMPDL3AFABP5MBPSPSB3PSMF1SHARPINEIF3B

Paper: PMC8342194
